Paper: PMC9899611
Source: Rummagene, which extracts columns of genes from supplementary tables. Genes are given as human symbols even where the study used another organism, and not in the table's order.

Column: CAS-114-449-s002.xlsx-Sheet1-Table_S2_The_list_of_primers_sequences
Caption: using the 2−ΔΔCT method. The primers used in this study are presented in Table **S2**  Table S2  Click here for additional data file
Genes (43): CEP135, NUP42, FBXL18, ODF2, LEMD3, SMARCA5, CETN2, PSMC3IP, ALMS1, NBN, NDC1, CNTRL, CEP164, CENPW, LPIN3, LMNA, CDKN2D, CDC14A, CEP192, DYRK1A, HUS1, PCM1, CEP152, ABRAXAS1, FKBPL, RUVBL1, RAD50, TUBA1A, ANAPC5, CEP290, PPP2R1A, SFI1, PPP2R5E, BRCA1, NUMA1, EMD, CEP41, B9D2, LIN54, H3-3A, TP53BP1, FZR1, ACTR1A
